Paper: PMC3205313
Source: Rummagene, which extracts columns of genes from supplementary tables. Genes are given as human symbols even where the study used another organism, and not in the table's order.

Column: v1.xml-Table_2-Analyte
Genes (7): CCL11, IL13, IL17A, IL2, IL3, IL5, RNASE2
